Paper: PMC3876060
Gene lists read by software from the paper's tables and supplementary files (Rummagene). Names were converted to human gene symbols, whatever the organism studied; row order is not kept.

Column: ijms-14-23516.pdf-1-Unnamed_0
Genes (13): ACTB ADAM17 ALDH2 CHRM1 DUOX2 GPNMB IL6 KCNAB1 KLRK1 OAS2 RETN TBP TOP2B
